Paper: PMC12634347
Gene lists read by software from the paper's tables and supplementary files (Rummagene). Names were converted to human gene symbols, whatever the organism studied; row order is not kept.

Column: Table4.xlsx-Suppl_4-Unnamed_1
Genes (86): FGFR3, TRIB3, TNK2, MAP3K9, PRDX6, MYC, CHEK1, SH3PXD2A, CDK4, ABCB9, MMP14, NDST1, CDKN1B, INSIG1, NCAN, IL4, FSCN1, TMED7, ZNRD2, NCSTN, DND1, NOS3, ATG4A, MEN1, PSAP, BRCA1, PAK4, POLD1, CYP11B2, BCL2L11, CDK1, H2AX, MAFB, MAPK14, PDGFRB, FAF1, CDKN2A, REG4, GATA3, IFNG, SLC6A4, ZNF217, DEDD, PTPN9, AURKB, LDHB, NOTCH1, MXI1, FURIN, BCAR1, CARD10, ARHGAP19, LDHA, PTPRF, TRIM11, JPH2, FBXW7, XIAP, CCNA2, STX16, PRKCH, CORO1A, FGF11, CCND1, ACVR1B, WNT4, MLEC, DHFR, ST7L, TP53, DYRK2, PCNA, TACC3, COPS5, SP1, EIF2S3, MT1M, MAPK7, HMOX1, E2F2, AGPAT2, HNF4A, TMEM92, FEN1, S100A8, TGFB1

Column: Table4.xlsx-Suppl_4-Unnamed_2
Genes (65): HIF1A, NFE2L2, SP1, PSAP, TP53, HMGCR, WNK1, SIGLEC1, GSK3B, PAX3, SPRY2, PDS5B, SP3, DPYD, PHB1, GATA2, RXRA, FSTL1, YAP1, YWHAZ, SLC6A8, IFNG, MAP2K4, WEE1, CDC27, SEMA6A, SMAD2, FOXO1, PLAG1, SP4, SMAD4, PRKAA2, SMAD5, MYT1, LDLR, MAPK14, THRB, PPARG, PHLPP2, ABCA1, TFPI, KRAS, HOXA10, FBXW7, ZBTB10, CCND1, PINK1, SLC7A11, MRC1, EGFR, BTG2, SEMA7A, PIK3CG, LAMP2, WDR77, SFRP1, RARA, MET, GATA3, DKK2, HIPK2, IGF1, TRIM27, GRB2, APC

Column: Table4.xlsx-Suppl_4-Unnamed_3
Genes (39): FOXO3, MTA1, BCL9, TGIF2, IL11, MCL1, DNMT1, VIM, UBE2I, BECN1, SERPINE1, HDAC4, RUNX2, RARB, RFX6, RASAL2, CAMK2D, CDC42, NOTCH1, SOCS3, SNAI2, FASN, MTTP, DLL4, DDIT4, IDH1, CCN2, NCOR2, HSPA4, SNAI1, SMAD1, CASP3, TP53, JAK1, IER2, TWF1, PAK1, CCND2, EIF2S1

Column: Table4.xlsx-Suppl_4-Unnamed_4
Genes (35): BCL2L11, PHLPP1, MYCBP2, CCL8, HIPK3, ESR2, DNMT1, HIPK1, LASP1, NR1H4, MAPRE1, FBXW7, KLF4, OSBPL2, PTEN, IKZF1, MAPK8, CPEB2, RGS5, MAP2K4, SIRT1, PCGF5, DUSP10, OSBPL8, RAD21, CD69, SOCS5, ITGA5, STAT3, MYLIP, HDAC2, KLF2, RFFL, CDH1, TP63

Column: Table4.xlsx-Suppl_4-Unnamed_5
Genes (16): AKR1C2, MCL1, PRAP1, NF1, KIT, PLAU, RAD51, MAX, SMAD3, MYB, CCND1, SHMT2, YWHAZ, ETS1, KRAS, ESR1

Column: Table4.xlsx-Suppl_4-Unnamed_6
Genes (7): DICER1, TNFRSF10B, COL3A1, SLC11A2, IL13, AGO1, HMGA2
